Paper: PMC7218368
Gene lists read by software from the paper's tables and supplementary files (Rummagene). Names were converted to human gene symbols, whatever the organism studied; row order is not kept.

Column: main.nxml--Outcome
Caption: selectively underlying infectious disease segregating in families as a Mendelian trait was molecularly deciphered (**Table 1**)  Monogenic Defects Underlying Narrow Susceptibility to Human Viral DiseasesInfluenza virus (severe pneumonia)IFIH1UNC93B1DBR1TMC6SH2D1APOLR3ATNFRSF4NOS2IL18BPIFNAR1Human immunodeficiency virusFUT2
Genes (16): CD27, CD70, CIB1, IFNAR2, IRF3, IRF9, ITK, MAGT1, POLR3C, STAT2, TBK1, TICAM1, TLR3, TMC8, TRAF3, XIAP

Column: main.nxml--Pathogen_condition
Genes (11): DBR1, FUT2, IFIH1, IFNAR1, IL18BP, NOS2, POLR3A, SH2D1A, TMC6, TNFRSF4, UNC93B1
